Paper: PMC5219606
Source: Rummagene, which extracts columns of genes from supplementary tables. Genes are given as human symbols even where the study used another organism, and not in the table's order.

Column: mmc6.xlsx-sTable_5-PTM_type
Caption: Supplementary material
Genes (5): MAS1 MASP1 MTR PPP1CB SGSM3
